Paper: PMC4741768
Gene lists read by software from the paper's tables and supplementary files (Rummagene). Names were converted to human gene symbols, whatever the organism studied; row order is not kept.

Column: oncotarget-06-33319-s003.docx-0-Gene
Caption: point mutations and indels (median: 10, range: 6–36) were identified in the five ESSs (**Supplementary Table S3**)
Genes (76): JCAD, IGLL5, RND3, DCC, HBG2, PCNT, EEF1AKMT3, FANCB, BEND2, PITRM1, BET1L, STK32A, SP100, PRPS2, EBF1, TRMT2B, SLC38A1, CYB5R4, BTN3A3, FRAS1, MAGEL2, PLCD1, TMC2, OTOL1, PEG3, NYX, IRF4, SLC37A2, TTK, NOB1, GLO1, ZFP36L2, BAG4, LHX2, OR2T27, THSD7A, ZFYVE9, OGT, EBF4, OSBPL10, SUPT6H, MYH15, ZSCAN4, CTNNA2, GABRB3, ZXDC, ASPDH, BICRAL, CASS4, NLRP9, ZNF233, MDGA2, THBS4, ADGB, PHF8, ITIH5, KAT6B, PKD2, PPARG, SRGAP3, PUS1, GABRG2, IDH3B, MYO19, PSMB5, N4BP2L2, GADL1, ABCC12, CA13, NBPF3, APC2, RGS12, TIGD2, TBC1D14, NUP210L, CNNM1

Column: oncotarget-06-33319-s002.docx-0-gene_name1
Caption: of 536 putative gene fusions (mean, 107; range, 77–150) were identified by whole-transcriptome sequencing (**Supplementary Table S2**)
Genes (241): GRIK5, ANKDD1A, PDE4DIP, JAZF1, SPACA3, ACYP2, PXDN, CIITA, ZNF620, LMOD1, CNPY3, S100A7, SPP2, ACTB, PPP1R3F, CRTAC1, TMEM184C, KIAA1328, ARMCX1, FRG1, PABIR3, ANAPC1, MYH13, YEATS4, HS3ST4, LSP1, E2F5, LY6E, TJP1, GNPNAT1, PLEKHO1, SH3D19, EDF1, RB1, CTBS, ARHGAP42, OGA, SUSD1, CLDND2, CYB561D1, MMS22L, RFC5, GOLM1, KDM5C, ITGB8, BCAS3, RPL39, SREBF2, IRGQ, SLC6A9, IGLL5, ATOX1, MEAF6, GZMA, DCPS, PTCHD4, RPL23, TTPAL, ZNF761, PMVK, ATAD3A, DLG5, SLC22A16, DRICH1, COL3A1, HGSNAT, SUPT7L, LPP, SLC35E2B, CRX, CFI, TMEM165, FAM227A, SIDT2, DNM1L, SCD5, CHST6, POLA2, RWDD3, HERC6, GSE1, VPS53, GABRB3, XPNPEP3, NDUFA7, TGFBRAP1, SEC16A, EED, CD320, PAPLN, ZNF124, TTLL12, ZNF652, SLC71A2, ABCC4, STT3B, CRACD, BMS1, FNDC3A, SOWAHC, MAGED1, TMEM196, SPG21, CFLAR, SYNGAP1, TBC1D8B, RPS15A, GATA2, SMG5, PEX16, NCOA3, KDELR1, KLHL9, SDF4, NR2F2, SBNO1, ATP6V1B1, DSCC1, CHST7, ZNF544, KLHL23, YBEY, REEP3, PUDP, MTO1, ADCY3, KPNA6, TWIST1, GABPB2, CD6, SEC31B, UTS2, ZNF500, MYRIP, PPP1R9B, GSTM3, MICALL1, TARDBP, TTC3, SIRPG, OTOP1, ATP13A1, RRM2, TGFB1, NAIP, EIF3C, RASL12, AIM2, RNH1, AMZ2, ARVCF, ANO7, LY75-CD302, SSBP2, WDFY1, PCNX3, PPP1R21, MDN1, MEFV, SPACA6, FAM217A, GREB1, FABP7, PPEF2, HINT1, GZMB, CTSC, GPC5, KLRB1, TSPOAP1, DBN1, TIMM23B, TMEM212, ATP6V0E2, RABGGTA, PCSK7, PRDM1, NAA35, PAQR7, KYAT3, P3H4, DKKL1, RPL24, PRDX1, DUS3L, NFE2L2, PHF1, WDR89, RNASE10, TRA2A, NFASC, CARTPT, CLDN10, GNG5B, SLC25A25, NSF, SGMS1, FAM9B, AMDHD1, GPR157, MRPL37, DMC1, GGT1, THAP2, HYDIN, PACS2, RTL6, MTMR9, MSRB2, CRKL, ACTR8, XPA, SULF2, TIPE2, KCNK6, SLC1A5, EMC10, NLRP6, TMEM63A, ESYT1, AMY1B, FAM114A1, ZNF814, KLHDC2, DNAJC21, PLA2G7, AAAS, TMEM98, TAF8, DISP1, GRAMD1B, PNMA8B, FUT2, TAF1D, CDK17, SLC52A1, NOMO3, FUT6, COL5A1, CFD, NUBPL

Column: oncotarget-06-33319-s002.docx-0-gene_name2
Caption: of 536 putative gene fusions (mean, 107; range, 77–150) were identified by whole-transcriptome sequencing (**Supplementary Table S2**)
Genes (184): SULF2, ZBTB9, CEP135, HERC5, GPN1, PDLIM7, TYMS, NUTM2F, CD99, BLOC1S6, GPR6, PRR16, MED16, AKR1B1, NAIP, TARS2, CD1D, IL17RB, CATSPERG, MRPL44, UNC45B, CHD9, PDZD8, SQSTM1, LYRM7, PABIR3, HFM1, NEMF, TRMT9B, ZNF264, TAX1BP1, VAX2, NUPR2, ARHGEF18, IRS1, LRRC37A3, RELA, PCF11, ETFB, TEAD2, HNRNPUL1, PDCD1LG2, CDC42EP2, SUZ12, SRCAP, SSB, CDH2, EPHX1, VPS45, PLA2G12A, BRF1, IFNLR1, NAA35, ATP9B, FBXL12, ZNF587, CDK11A, SLC9A7, NCOR2, COMT, WNT8B, E2F5, SPG21, TAGLN, JOSD2, PTRHD1, MTREX, NCBP1, ANKDD1A, CCDC97, MASP2, LARGE2, C1QTNF12, POLR2F, RRM2, AKT2, PINLYP, THADA, YARS2, ACSM6, TMEM98, DGKB, PTBP3, VSTM4, TPM4, EEF1E1, VPS13B, IGSF3, GSE1, BCLAF3, HDLBP, NME4, GTF2E1, TYW1, GDF5, RNH1, TNFRSF9, C21orf58, NCOA3, GRIA1, SHISA8, PGR, ARMCX4, KBTBD12, PGK1, SCNM1, ZNF574, PHF1, GOLGA7B, GNG5B, ACYP2, AMY2B, CCDC7, ST3GAL4, CTBS, PID1, TMED10, EPHA10, FKRP, HYPK, HNRNPA3, SKIL, NDUFA7, STX16, PBXIP1, NUBPL, CLOCK, DPY30, MAP4, SOWAHD, ZNF8, NUCLEOLIN, GTF2F2, FGD5, BRD7, ANGPTL4, ATP8A2, CD163, CEP68, ZEB1, SLC51B, RAB38, XYLT1, CD320, BRCA1, GOLM1, AGAP6, GPR45, DESI1, ZC3H11D, DHRS1, MLNR, ZSCAN22, FRG1, NXPE1, PHPT1, STS, PLEKHA2, AMER2, BHMT, E2F6, ABCB5, CARS2, IGLL1, ROPN1B, LASP1, BTBD9, PPP1R3F, ZNF101, GALR1, PKP4, NRTN, ATF7IP2, PAQR6, WSB2, BMPR1B, TTLL12, AKR1A1, NUMB, GRIN2D, DEXI, SCN9A, ACTR3B, DZIP1
